Source: Rummagene, which extracts columns of genes from supplementary tables. Genes are given as human symbols even where the study used another organism, and not in the table's order.

Genes (35): ZNF653, CSNK1A1, HBS1L, PDE6D, FIZ1, ZMYM2, CDK4, GZF1, IKZF4, DTWD1, IKZF3, ZBTB39, ZNF98, RAB28, TP63, GSPT1, BNIP3L, WEE1, RNF166, ZFP91, WIZ, PATZ1, CYP19A1, GSPT2, PLK1, IKZF2, ARID2, ZNF687, IKZF1, ZBTB16, LIMD1, ZNF276, ZNF692, ZNF827, PPIL4
Column: 41467_2025_62829_MOESM4_ESM.xlsx-Reported_Neosubstrates-Genes

Genes (33): IKZF1, ARID2, ZMYM2, RAB28, LIMD1, ZNF687, DTWD1, PLK1, PPIL4, CDK4, WIZ, GZF1, FIZ1, RNF166, ZNF653, ZFP91, PDE6D, GSPT1, ZNF692, CYP19A1, ZBTB16, PATZ1, BNIP3L, IKZF3, WEE1, GSPT2, IKZF2, IKZF4, ZNF276, ZNF827, ZBTB39, HBS1L, CSNK1A1
Column: 41467_2025_62829_MOESM4_ESM.xlsx-Quantified_in_Huh7_or_NB4-Genes

Genes (25): GSPT2, DTWD1, ZNF276, IKZF3, FIZ1, ZMYM2, LIMD1, WEE1, ZBTB16, ZNF692, CSNK1A1, PDE6D, PPIL4, ZFP91, ZBTB39, PATZ1, PLK1, WIZ, GZF1, RAB28, RNF166, GSPT1, IKZF2, CDK4, IKZF1
Column: 41467_2025_62829_MOESM4_ESM.xlsx-Downregulated_-_24h-Genes; 41467_2025_62829_MOESM10_ESM.xlsx-Fig_1b-Genes

Genes (15): RAB28, FIZ1, WIZ, ZBTB39, IKZF1, GSPT2, GZF1, ZBTB16, LIMD1, IKZF2, ZFP91, CSNK1A1, GSPT1, PPIL4, IKZF3
Column: 41467_2025_62829_MOESM4_ESM.xlsx-Examples_Ubiquitinomics-Genes

Genes (84): CYP1A1, RAD51C, CUL4A, SPTLC3, DDX11, ASF1B, NUFIP1, EXO1, FLCN, CDK13, MRFAP1, CNOT4, NACC2, CCNH, IFT22, CLDN6, KIF12, PMM1, SKP2, POLE2, ZNF316, CRBN, CHPT1, PCYT1A, BRIP1, ZBTB21, CHEK1, RAD51AP1, PCLAF, DYNC2LI1, EIF4EBP2, PRELID1, SEMA6B, CLSPN, NR1H4, ABHD6, CXCL16, BNIP3, LGR5, UBE2J2, CDK7, CDCA7, KDM4B, NARF, TJP3, MNAT1, RAMAC, FANCF, XRCC3, RNMT, COX15, STIL, HYDIN, OSBPL8, G3BP2, MCM10, ZDHHC20, FBXO5, DAB2IP, CDC6, HELLS, ETNK1, CYP2J2, NISCH, UBE2C, RBL2, SACK1B, UHRF1, ADIPOR1, RERE, PRXL2B, FADS2, RNF19A, MYCN, KRT222, DUSP5, BYSL, TRIM31, RRM2, SACK1G, FAM111B, ZBTB7B, ZNF668, SYTL4
Column: 41467_2025_62829_MOESM5_ESM.xlsx-Downregulated_24h-Genes

Genes (26): G3BP2, MNAT1, CDK13, FADS2, CCNH, PRXL2B, OSBPL8, HELLS, CUL4A, BYSL, ZBTB21, CNOT4, FBXO5, SACK1G, PCYT1A, NISCH, FLCN, SACK1B, KDM4B, CDK7, CYP1A1, RERE, CYP2J2, ZNF316, ZBTB7B, BNIP3
Column: 41467_2025_62829_MOESM5_ESM.xlsx-Downregulated_6h-Genes

Genes (5): UHRF1, CCNK, ZNF644, DHX37, ZNF430
Column: 41467_2025_62829_MOESM5_ESM.xlsx-Rescued_Neosubstrates-Genes

Genes (23): CDK13, NISCH, KDM4B, CCNK, BYSL, G3BP2, CCNH, RERE, ZNF316, ZNF430, FLCN, CNOT4, PRXL2B, SACK1B, CUL4A, PCYT1A, SACK1G, ZNF644, ZBTB7B, ZBTB21, DHX37, CDK7, MNAT1
Column: 41467_2025_62829_MOESM5_ESM.xlsx-All_neosustrate_candidates-Genes

Genes (16): FLCN, KDM4B, CCNK, BYSL, ZBTB7B, CEP170, MNAT1, SACK1G, CNOT4, ETF1, RERE, NISCH, CDK13, SACK1B, CCNH, CDK7
Column: 41467_2025_62829_MOESM5_ESM.xlsx-Positive_ubiquitinomics-Genes

Genes (28): KDM4B, ZBTB7B, ZNF316, VCL, RERE, DHX37, FLCN, ZNF644, ZBTB21, MNAT1, SACK1B, CCNK, ZNF430, CUL4A, CDK7, CCNH, PCYT1A, BYSL, NISCH, G3BP2, STK38, CSNK1E, CDK13, PRXL2B, SACK1G, ETF1, CEP170, CNOT4
Column: 41467_2025_62829_MOESM6_ESM.xlsx-Candidates_Huh7_and_NB4-Genes

Genes (50): VCL, CUL4A, ZNF507, ZNF655, PRXL2B, RERE, CCNK, KDM4B, ZNF516, FLCN, USP10, ZBTB21, CCNH, WDFY1, ZUP1, G3BP2, CDK7, NISCH, ETF1, ZBTB41, CEP170, CDK13, CHD7, DHX37, ZNF668, ZNF408, ZNF764, CNOT4, SACK1B, ZNF430, ZNF316, ZBTB7B, SACK1G, ZBTB11, ZNF142, ZNF324, CUL7, CSTF2T, PRR12, ZNF644, CSNK1E, ELAVL1, BYSL, STK35, ZNF239, MNAT1, LMNB2, BCL2L2, PCYT1A, ZNF121
Column: 41467_2025_62829_MOESM7_ESM.xlsx-Neosubstrates-Genes; 41467_2025_62829_MOESM7_ESM.xlsx-Ubiquitinomics-Genes

Genes (17): PATZ1, RAB28, PLK1, GZF1, ZBTB39, PDE6D, CSNK1A1, ZFP91, LIMD1, GSPT1, PPIL4, FIZ1, WEE1, IKZF1, ZBTB16, IKZF3, WIZ
Column: 41467_2025_62829_MOESM10_ESM.xlsx-Fig_1c-Genes

Genes (32): KDM4B, CDK13, NISCH, CUL4A, CDK7, G3BP2, SACK1G, ZFP91, BYSL, MNAT1, WEE1, ZBTB16, PCYT1A, ZNF316, CCNH, RAB28, PRXL2B, CNOT4, ZBTB39, FIZ1, ZNF692, GZF1, FLCN, ZBTB7B, LIMD1, GSPT1, ZBTB21, RERE, SACK1B, WIZ, CSNK1A1, GSPT2
Column: 41467_2025_62829_MOESM10_ESM.xlsx-Fig_4b-Gene

Genes (41): ZNF668, LMNB2, ZBTB41, ZNF655, PRR12, ZNF644, ZBTB11, WDFY1, ZNF142, STK35, SACK1G, ZBTB7B, G3BP2, CDK7, ZNF121, VCL, CSTF2T, BCL2L2, PRXL2B, ZNF516, ZNF764, ZUP1, CHD7, ZNF507, ELAVL1, ZNF239, ZNF324, BYSL, PCYT1A, CSNK1E, CUL4A, ZBTB21, ZNF316, CUL7, ZNF430, MNAT1, DHX37, SACK1B, USP10, ZNF408, CCNH
Column: 41467_2025_62829_MOESM10_ESM.xlsx-Fig_S12-Genes

Genes (26): IKZF3, GSPT2, GZF1, WEE1, VCL, CSNK1A1, BYSL, MNAT1, RERE, WIZ, ZBTB16, ZNF692, CNOT4, KDM4B, G3BP2, IKZF1, DHX37, ZFP91, RAB28, GSPT1, FIZ1, PRXL2B, ZBTB39, CSNK1E, LIMD1, CUL4A
Column: 41467_2025_62829_MOESM10_ESM.xlsx-Fig_S13-Gene

Paper: PMC12368047
